Source: Rummagene, which extracts columns of genes from supplementary tables. Genes are given as human symbols even where the study used another organism, and not in the table's order.

Genes (9): GFAP, GRHL3, NOS1, PECAM1, PGP, SSTR1, SSTR3, SSTR4, SSTR5
Column: jcmm0013-3283.nxml--Primary_antisera
Caption: with 0.05% thimerosal (PBS‡), containing 10% normal horse serum (NHS) and 0.1% Triton X-100 (**Table 1**)  Primary and secondary antisera used for immunocytochemistryAntigenCGRPGFAPmMCP-1nNOSPECAM-1PGPS100SOMSSTR1SSTR2ASSTR3SSTR4SSTR5substance P

Paper: PMC4516485
